Paper: PMC7398876
Source: Rummagene, which extracts columns of genes from supplementary tables. Genes are given as human symbols even where the study used another organism, and not in the table's order.

Column: jir-13-343.nxml--Primer_Names
Caption: (GM-CSF), TNF-α, IL-1β, IL-4, IL-5, IL-13, and β-actin were assessed using primers listed in **Table 1**  Sequence of Primer Pairs Used in RT-qPCRMIP-1αRANTESTARCCCL22IL-10VCAM-1GM-CSFTNF-αIL-1βIL-5IL-13IL-4β-actin
Genes (7): CCL17, CCL22, CCL5, IL10, IL13, IL4, IL5
